Source: Rummagene, which extracts columns of genes from supplementary tables. Genes are given as human symbols even where the study used another organism, and not in the table's order.

Genes (197): PARP9, SP100, IFITM3, TAPBP, UTRN, OASL, HLA-B, HERC5, HNRNPF, PPM1K, TRAFD1, GSDMD, TAP1, RPS26, LAMP3, PARP12, STAT2, GNAS, RTP4, RPS10, RNF213, STAT1, RBCK1, FBXO6, PSMB9, CHURC1, IFIT1, NASP, BRI3, RPL30, TAP2, RIGI, KLF2, LGALS9, HSH2D, IRF2, SRRM2, SAMHD1, NSA2, IFI16, HLA-E, PPP1R35, TMEM123, SAMD9L, TRADD, SNX6, ZBP1, SLFN5, SMCHD1, ATP5F1D, UBE2L6, PSME1, PNRC1, MYCBP2, OAS3, GBP2, XRN1, ETV7, IFIH1, SOCS3, SRSF7, SMAP2, PLAC8, ARL4C, USP18, SELL, GPBP1, IFI35, PNPT1, DHX58, CD81, IFIT5, NMI, GIMAP1, BLOC1S4, DRAP1, EPSTI1, ELF1, GIMAP4, LY96, IRF9, FAM107B, IFITM1, DDX60, IRF1, FKBP5, HERC6, CCR7, ISG20, TMEM140, GBP4, DTX3L, H1-10, IFI6, GNAI2, TRIM22, TAF10, CDV3, PHF11, NT5C3A, SHFL, GIMAP2, GBP5, CDKN2D, GBP1, PSIP1, PARP14, SRSF9, UBC, TOP1, TSHZ2, UBALD2, GADD45B, HAPLN3, ADAR, PLAAT4, LIMS1, ISG15, SP110, IFIT3, JUND, ETV6, GIMAP7, MAP2K2, CMPK2, APOL1, BRD7, SOCS1, CNP, DDX60L, HLA-C, MBD2, IFI44L, PML, DNAJA1, SF3B1, XAF1, SLC3A2, CASP1, IFIT2, ZNFX1, CARD16, ECE1, SPATS2L, CMTM8, EIF2AK2, SETX, HELZ2, PSMB8, CYTIP, PSME2, PLSCR1, ZCCHC2, IFI44, MX1, LPIN2, N4BP1, OAS1, LAP3, SBNO2, SAMD9, SP140, TRANK1, SHISA5, NUCLEOLIN, LYSMD2, IRF7, RSAD2, TNFRSF14, PARP10, MAF, SAT1, SYNE2, ARID5B, LY6E, MT2A, APOL6, CHMP5, OAS2, BTN3A2, TNFSF10, TLE5, TYMP, PSMA5, MX2, BST2, TRIM25, PSMA3, CEBPB, USP15, NUB1, LGALS3BP, TARBP1, TRIM21, IL7R, DYNLT1, HNRNPD
Column: media-3.xlsx-eTable_1-Unnamed_1

Genes (12): MX1, OAS1, XAF1, STAT1, IFIT1, IFIT3, IRF7, IFI44L, IFI6, BST2, ISG15, MX2
Column: media-3.xlsx-eTable_1-Unnamed_2

Genes (1084): SCIMP, KLRF1, RPS29, RPS26, MT-ND6, ARID5B, DYNLT1, LMNA, RPL7, MS4A1, BCL11A, CD74, ATM, SCAF11, ST3GAL5, IL17RA, DUSP6, ZNF706, FGL2, UBE2J1, PARP9, KLRB1, FCER1G, PPP1CA, KLF10, EFHD2, RNF213, RPS6, RPS10, COPS2, RPL14, RPS16, C5AR1, TPT1, RPL12, SP3, SAMD9, CD22, SPCS2, SP100, RPS14, GDI2, TRIM22, HNRNPA3, CLTC, HLA-DRB5, PSMB9, TXNIP, DAZAP2, ING1, AKR1C3, IFITM1, RNF149, GSTP1, CD3E, KLF4, VAMP5, APOBEC3A, AKAP13, SH3YL1, GZMA, CD79A, NKG7, SFT2D1, EEF1G, IER2, PRKCB, SP110, HIF1A, BTG2, HES4, TUBA4A, ITM2B, VIM, EIF3A, DMXL2, MIDN, PLEK, GIMAP4, P2RX5, ZNF394, TXN, CST7, B3GNT2, GLRX, GNAS, IDS, SET, UBR5, JAK2, SLFN5, SLC11A1, SLC2A3, FMNL1, ARRDC3, ARL14EP, RPS8, MACROH2A1, CASP8, GHITM, C19orf33, COQ10B, ZNF318, SH2D1A, SFRP1, RPL36, RAB10, IER5, RAC2, ATP6V0E1, UBA52, NAIP, SRP9, TNFSF13B, PF4, SOD2, CALM1, H1-10, RAN, IRF9, BRD7, CYBA, SKAP2, PIM3, PRP4K, CCR7, PTMS, TNFAIP3, MT1X, HLA-C, SCGB3A1, FBP1, EIF5B, HLA-B, PTPRA, LST1, RPL19, SERPINB1, LUC7L3, TMEM176A, PPP1R12A, ID2, EML4, CLTA, MX2, BPTF, DHRS7, ANKRD36C, IL2RG, RPL41, STOM, KRT10, SYTL2, PIP4K2A, EZR, DRAP1, PTMA, CEBPB, LGALS1, IRS2, SF1, UBE2V1, RPL22, PIK3R1, BAZ1A, RPS21, PDIA3, MYO1F, IFIT3, STAG2, SLC40A1, RPL5, KLRG1, RASGEF1B, MGAT1, IFRD1, CHURC1, GCC2, LAT, CHMP2A, IL32, RNASET2, ACAA2, RPL24, MICOS10, DYNLL1, CYRIB, GZMB, RPL31, COPB2, PTPN7, FOS, IFI35, SRGN, GBP1, USP16, SCLT1, GNLY, XBP1, CD47, MAL, CCND3, RPL7L1, NUDT16, CDK11B, PDCD4, BSDC1, RPL30, H1-4, PRRC2C, HNRNPK, CASP4, DOCK8, PDE7A, TRIP11, ATP6V1G1, STAT1, LILRB1, RPL28, CIITA, VCL, OAZ1, PRDX5, FAM107B, CTSS, SGTB, TRIB1, IL1B, ERAP2, TUT7, PASK, DNMT1, FKBP5, LSM6, UBC, CD63, MT-ND2, NAP1L1, FAU, JUND, IGFBP7, LEF1, EVL, NLRP3, ISG15, APOL6, PPIG, PSME2, NCF1, CTNNB1, RNMT, EMP3, EIF2S2, TKT, PYHIN1, DPYD, SBDS, ANXA1, BTF3, AKIRIN1, MNDA, SMIM14, MORF4L1, TCEANC2, ADGRG1, COMMD6, TMA7, NUCKS1, PELI1, RPL18, RECQL, PSMA7, BRI3, CLEC12A, EPSTI1, RPL10, EIF3J, SMDT1, CBX6, PNPLA8, TUBA1A, IFI6, ZFP36L1, ATP5MF, TUBB4B, HBB, MYBL1, TLE4, IL2RB, VAMP2, PNN, MRPL20, RPS19, RHOC, ADAM10, TOP2B, RPL10A, TLR4, RPS3A, NADK, SPON2, EEF1B2, GABARAPL1, NHERF1, OAS3, CFL1, PTAFR, WHAMM, TCF7, PARP14, HLA-E, ACP1, CDC42, VPS13C, DDX21, PLP2, SAMHD1, PLEKHA2, UCP2, PHACTR1, CD40, STN1, MT-ND3, RPL9, APMAP, SMCO4, RPS12, C5AR2, ARL17A, CAMK2D, ABRACL, SLCO3A1, HOPX, GNAI3, DNAJC1, GAPDH, H1-2, PTPN4, HBEGF, SPG11, TMSB4X, KLRK1, PFN1, KLF13, DDX3X, DDX24, PBXIP1, COPA, IFNGR1, MT-ND5, HSPD1, SETX, ZFP36, RIPOR2, GCA, GBP2, SATB1, HSP90B1, SOX4, CHD2, LY6E, SEPTIN7, MT2A, MSN, RPL34, LMAN2, HSP90AA1, CAP1, CLIC3, IRF2BP2, SPOCK2, DENND3, GBP5, RPL32, SMC1A, H4C3, ATP6V0C, MECP2, MAP3K8, HSPB1, RPL23, IMP3, CORO1A, MXRA7, GIMAP5, CD300E, NAGK, CLEC4A, CSGALNACT2, CD14, PDE5A, RPL13A, SELPLG, APLP2, CD37, FOSL2, S100A4, THRAP3, HNRNPU, ITCH, ARL4C, TGFBR3, ABI3, PTPRE, RCSD1, CKLF, ABHD17A, SYNE2, C20orf204, ARHGEF3, C1orf162, KLHL24, ZBTB16, ELF1, GAS7, UBE2D1, STK10, BCL11B, H1-3, JUP, CYTIP, TERF2IP, FRY, KLF11, BACH2, H2AZ2, TUBA1B, RHOA, CXXC5, CEBPD, HLA-DPB1, TMEM120B, P2RY13, BRK1, VAMP8, LSP1, RPS3, SEC62, MYL12A, RPL39, MFSD1, TIMP1, RPL15, EEF1A1, RGS10, SRRM1, CD38, SH3BP5, ATP5MJ, RAC1, EIF4B, IGSF6, GPR65, STK17A, RPS13, RESF1, TCOF1, FCMR, KLRD1, SIRPB1, RPS20, IFI16, HIPK2, BTG1, RELT, FCER2, ZFP36L2, S100A8, KLF6, CCL5, FTL, FAM89B, LAP3, SOCS3, MTDH, SCARB2, SELL, CYLD, GALNT1, PROK2, FCGR3A, ERH, CFLAR, CCNH, MT-CYB, OTUD1, LYST, CCT5, RPS27, YBX3, ARPC5, IRAK3, HLA-DQB1, TOB1, SAT1, KNDC1, PARP1, GADD45B, SLC8A1, LNPEP, MT-ND1, PAXX, SARAF, THBS1, SKAP1, CEP350, MRPL34, TYROBP, CLN8, HVCN1, RPL17, TPR, RBM3, EMB, HLA-DPA1, SQSTM1, CD8B, MS4A7, RPL23A, RPS25, CARS1, CD83, DNAJB1, HSPA8, DEK, PPBP, ISG20, LGALS2, RPS9, RPL18A, DAD1, ZFAND5, NRIP1, MDFIC, NDUFB2, RPL21, RPS24, ARL6IP5, ENO1, GOLGA8B, UBALD2, CNST, IFI44, MYD88, CD48, FNBP1, CHI3L2, CD93, PRDM2, PECAM1, PPDPF, RAB5IF, PTPN12, UBE2D3, RNASEK, KLRC2, CD79B, SNRPD3, IRF1, MRPL51, PTPN6, RGS1, HLA-DRB1, ITGA6, GTF3C1, CDCA7L, ZFYVE26, YWHAB, LAIR2, CGGBP1, CARD19, OGFRL1, DDX60L, CXCR4, PSME1, DDX6, RPL38, S100A10, SRPRA, REL, TLN1, TAP1, TRA2B, RAB29, KLF3, KAT6B, RPL8, NOP56, GRK3, ITGB1, BST2, ACTB, JAK1, SRSF2, IQGAP2, RPS28, RAB27A, CLEC2B, NBPF19, GZMK, UTRN, CPNE1, JUN, TENT5A, CD8A, PLPP5, TNFSF10, PPIA, PRF1, PPP1R15A, PDE4D, NCR3, CFD, ACTR3, APBB1IP, RPL27A, RIOK3, PRDX1, CD69, RPL6, ITGAL, CENPC, CORO1C, S100B, MCL1, KIAA1958, S100A6, AKIRIN2, CTSW, PRMT1, MEF2C, PSMB3, TAOK3, SH2D1B, AIF1, CMC1, RPS4X, XAF1, STEAP4, SMAP2, VSIR, IL4R, TAGAP, BCLAF1, TFRC, SUSD3, IL10RA, RPL37A, GYPC, CD72, CES1, ANXA2, LYZ, TNFAIP8, IFI44L, SNX10, TYMP, STX7, SEL1L3, SEMA4D, CD3G, HMOX2, RCAN3, LGALS3, CCT8, RPS27A, SYNE1, ARMCX3, CCT3, CLEC7A, CD164, SRP19, NPM1, ARPP21, HMGB1, FUS, SUPT16H, RSL24D1, SLC25A6, CRISPLD2, ADGRE5, TCL1A, HCK, VEGFA, HLA-DQA2, SH3BP2, LILRA1, PIM2, SRSF3, CD27, JUNB, PSMA8, RSU1, RPL35, CARD16, ADD1, DNAJC8, TSPO, DBNL, RBM47, NCF2, NFKBIA, PRDM1, MS4A4A, RPSA, CAPZB, SH2D2A, KCNMA1, MYADM, SLC25A3, RPLP0, CSTB, ATP5F1E, POLR2L, AFF3, PATL2, OAS2, CDK2AP2, TMPO, RALBP1, ATP6V0A1, PPT1, BACH1, RPS7, AAK1, VPS35, GNPTAB, SRSF5, TBC1D10C, KMT2E, GABARAP, CRTAM, MYO1G, KDM5A, TAGLN2, MT1E, CRIP1, TLR2, NACA, EAF2, TNFRSF25, LTB, LAPTM5, RPS17, TSC22D3, USP15, IFIT2, RGS2, VAV2, BTK, FGFR1OP2, DNAJA1, IKZF3, YPEL5, TTC14, PDZK1IP1, TRMT112, RHOH, PMAIP1, CCL4, TSPAN14, IL7R, PSMB8, LDHB, IFITM2, STMP1, RPS23, RPL27, CITED4, STARD3NL, SLC32A1, SMARCE1, PLAC8, TLR8, ARRB2, CD3D, GZMH, PAPOLA, SPN, SGMS1, LBH, CA2, PNISR, LY9, TOMM7, SELENOK, MBP, S1PR4, RPS18, RGCC, SLC38A1, PPP2R5C, ARHGAP45, RPL36A, PNRC1, HMOX1, ZRANB2, TXK, YTHDC1, BTLA, NQO2, TIMM10, HSPE1, ATRX, ITK, CITED2, FCGR2A, DSTN, CHST2, CLIC1, NDUFAB1, FOLR3, BTG3, LCP1, BIRC3, HLA-F, IRF2, CORO1B, RPLP1, PSMB10, RPS5, FTH1, SAMD9L, MBNL1, MT-ND4, CTBP2, SNRPG, RPL35A, RPL7A, JMJD1C, HLA-A, NCOR2, SH3BGRL3, CYCS, MRPL18, WARS1, DNAH11, CIRBP, ITGB2, IKZF1, ADGRE2, ACTN1, OSTF1, ARPC5L, HLA-DRA, SLAMF7, CASP1, NBN, NSD3, PCSK7, DPYSL2, RBX1, UQCR10, ARHGAP30, KLF2, CYB561A3, POLR2J3, EGR2, LANCL2, SERF2, AHR, ICAM2, FCGR1A, SIDT2, PTP4A2, GIMAP7, NDUFB1, ATP2B1, CX3CR1, CD52, RBM8A, CD44, IGFBP2, CEP78, POLD4, MYL12B, MX1, MDM4, MRPL23, RTN4, CCNI, ZNF683, EPS15, RPL26, LITAF, SMCHD1, TSPAN13, S100A11, NR4A2, MICAL1, HNRNPH3, FYB1, APEX1, PABPC1, ARHGDIB, MYL6, RPS15, G3BP2, MESD, WSB1, PTGER4, GPR35, BRD2, CPNE2, STK17B, KIAA0040, HLA-DQA1, PRMT2, GIMAP1, UQCRB, CCNL1, DBI, LIMD2, UBL5, TLK1, IL16, RPL4, MT-CO3, YBX1, SLC31A2, CD53, ETS1, EHD4, UBE2B, SON, ALOX5AP, DDX5, IFI30, ACTG1, COL6A2, CLEC2D, CHMP1B, RSBN1L, LDLRAP1, ANAPC16, ZFC3H1, RPS2, SH3BGRL, DENND2D, CD7, MT-ND4L, AHNAK, TLE1, NUCLEOLIN, HADHA, PLAAT4, RPS15A, GCHFR, HNRNPC, CD2, SERPINA1, CALR, LRRN3, LEPROTL1, DUSP1, GPR183, BTN3A2, TMBIM6, MARCKS, BCL2, OFD1, CD247, TES, CTSD, ATP6V1B2, FCRL1, POMP, S100A9, YWHAZ, PIM1, MT-CO1, PSMA5, ABCF1, H3-3A, NINJ1, SELENOT, HNRNPF, FGFBP2, CCDC85B, ACTR2, RBM39, PSMA4, SUB1, H3-3B, RPL3, JARID2, THEMIS2, DUSP2, SLC4A10, IFITM3, VSTM1, SPTLC2, SH3KBP1, THRA, EIF1, MYO9B, ARPC1B, CST3, PSMA2, IDI1, C3AR1, GSTK1, NASP, JCHAIN, DGKZ, HIGD2A, PTPRC, SLA, DAPP1, SMC4, HMGN3, SEC14L1, SERBP1, IQGAP1, PDK4, HBA1, MYC, LDHA, TRAF3IP3, ZBTB7A, PLSCR1, SFPQ, DDX17, PDCD6, CDKN2D, KIF9, ZEB2, COTL1, ATG2A, ZNF207, RPA2, TMEM176B, G0S2, CALM2, STX11, APOBEC3G, RGS18, GBP4, MAP3K1, MT-CO2, MACF1, SOD1, DDIT4, RNASE6, ZNHIT1, CD82, YME1L1, HCLS1, PHACTR2, RPL13, RILPL2, HNRNPH1, ASAH1, RPLP2, SERTAD2, XRCC5, ROCK1, NDFIP1, ATP1B3, CD160, FPR1, NUDT2, RAP1B, TMSB10, MT-ATP6, SRSF7, TRAT1, LCK, JAML, COX17, CYBB, PGPEP1, RPL37, RACK1, EIF3I, NFKBIZ, FOSB, CTSA, MPEG1, CTSC, RAB11FIP1, BCL7A, OGA, SERP1
Column: media-4.xlsx-eTable_2-Unnamed_7

Paper: PMC10563505
